Paper: PMC7196470
Source: Rummagene, which extracts columns of genes from supplementary tables. Genes are given as human symbols even where the study used another organism, and not in the table's order.

Column: MGG3-8-e1103-s002.xlsx-Sheet1-Gene
Caption: pathway database (https://www.kegg.jp/kegg-bin/show_pathway?ko04728, accessed June 2016) (further referred to as “epilepsy genes”; see Data **S1**)  Click here for additional data file
Genes (1770): A2M, AARS1, ABAT, ABCA12, ABCB6, ABCC9, ABCD1, ABCD4, ABCG5, ABCG8, ABHD5, ACAD9, ACADSB, ACAT1, ACD, ACE, ACO2, ACOX1, ACP5, ACSF3, ACSL4, ACTA2, ACTB, ACTC1, ACTG1, ACTL6B, ACTN1, ACTN2, ACTN4, ACVR2B, ACVRL1, ACY1, ADA, ADA2, ADAM17, ADAMTS13, ADAR, ADCY5, ADGRG1, ADGRV1, ADNP, ADRA2A, ADRA2B, ADSL, AFF2, AFF4, AFG2A, AGA, AGT, AGTR1, AGXT, AHCY, AHDC1, AHI1, AICDA, AIFM1, AIFM3, AIMP1, AIRE, AK1, AK2, AKAP9, AKT1, AKT3, ALAS2, ALDH18A1, ALDH1A3, ALDH3A2, ALDH4A1, ALDH5A1, ALDH7A1, ALDOA, ALDOB, ALG1, ALG11, ALG12, ALG13, ALG2, ALG3, ALG6, ALG9, ALMS1, ALOX12B, ALOXE3, AMT, ANGPT1, ANGPTL3, ANK1, ANK2, ANKH, ANKRD1, ANKRD11, ANKRD26, ANKRD52, ANKS6, ANKZF1, ANO10, ANO6, ANOS1, AP1S1, AP1S2, AP3B1, AP3B2, AP4B1, AP4E1, AP4M1, AP4S1, APC2, APOB, APOL1, APRT, APTX, AQP2, ARFGEF2, ARG1, ARHGDIA, ARHGEF9, ARID1A, ARID1B, ARID2, ARL13B, ARL6, ARSA, ARV1, ARX, ASAH1, ASH1L, ASL, ASNS, ASPA, ASPM, ASS1, ASXL1, ASXL3, ATAD1, ATCAY, ATF2, ATF4, ATF6B, ATIC, ATM, ATP11C, ATP1A2, ATP1A3, ATP2A2, ATP5F1E, ATP6AP2, ATP6V0A2, ATP6V0A4, ATP6V1B1, ATP6V1B2, ATP7A, ATP7B, ATP8A2, ATP9A, ATPAF2, ATR, ATRX, AUH, AUTS2, AVP, AVPR2, B2M, B3GALNT2, B3GLCT, B4GALT1, B4GALT7, B4GAT1, B9D1, B9D2, BACE1, BAG3, BBS1, BBS10, BBS12, BBS2, BBS4, BBS5, BBS7, BBS9, BCAN, BCAP31, BCKDHA, BCKDHB, BCKDK, BCL10, BCL11A, BCL11B, BCOR, BCS1L, BDKRB1, BDKRB2, BICC1, BLM, BLNK, BLOC1S3, BLOC1S6, BMAL1, BRAF, BRAT1, BRD2, BRF1, BRWD3, BSCL2, BSND, BTD, BTK, BTLA, BUB1B, C12orf57, C1QA, C1QB, C1QC, C1R, C1S, C2, C3, C4A, C4B, C5, C6, C7, C8A, C8B, C8G, C9, CA2, CA5A, CA8, CACNA1A, CACNA1B, CACNA1C, CACNA1D, CACNA1G, CACNA1H, CACNA1S, CACNA2D1, CACNB2, CACNB4, CACNG2, CALR3, CALY, CAMK2B, CAMTA1, CANT1, CARD11, CARD14, CARD9, CARMIL2, CASK, CASP10, CASP8, CASQ2, CASR, CAV3, CAVIN1, CBL, CBS, CC2D1A, CC2D2A, CCBE1, CCDC174, CCDC22, CCDC78, CCND2, CCNQ, CD151, CD19, CD247, CD27, CD2AP, CD36, CD3D, CD3E, CD3G, CD40, CD40LG, CD46, CD55, CD59, CD79A, CD79B, CD81, CD8A, CDAN1, CDC42, CDC6, CDCA7, CDH15, CDIN1, CDK5RAP2, CDK6, CDKL5, CDKN1C, CDKN2B, CDON, CDSN, CEBPE, CEP135, CEP152, CEP164, CEP290, CEP41, CEP57, CEP63, CEP83, CERS1, CERS3, CERT1, CFAP43, CFB, CFC1, CFD, CFH, CFHR1, CFHR2, CFHR3, CFHR4, CFHR5, CFI, CFP, CFTR, CHAMP1, CHD2, CHD3, CHD4, CHD5, CHD7, CHD8, CHKB, CHRM3, CHRNA2, CHRNA4, CHRNA7, CHRNB2, CIITA, CKAP2L, CLCN3, CLCN4, CLCN5, CLCNKA, CLCNKB, CLDN1, CLDN16, CLDN19, CLEC4D, CLEC7A, CLIC2, CLIP1, CLMP, CLN3, CLN5, CLN6, CLN8, CLOCK, CLPB, CNKSR2, CNNM2, CNTNAP2, COA5, COASY, COG1, COG4, COG5, COG6, COG7, COG8, COL1A1, COL3A1, COL4A1, COL4A2, COL4A3, COL4A4, COL4A5, COL5A1, COL5A2, COLEC11, COMT, COPA, COPB1, COQ2, COQ4, COQ8A, COQ8B, COQ9, CORO1A, COX10, COX15, COX6B1, CPA6, CPAP, CPB2, CPLANE1, CPM, CPN1, CPN2, CPS1, CPT2, CR2, CRADD, CRBN, CREB1, CREB3, CREB5, CREBBP, CRELD1, CRPPA, CRYAB, CSF2RA, CSF3R, CSNK2A1, CSNK2B, CSPP1, CSRP3, CSTB, CTBP1, CTC1, CTCF, CTDP1, CTLA4, CTNNA3, CTNNB1, CTNND2, CTNS, CTPS1, CTSA, CTSC, CTSD, CUL3, CUL4B, CUX1, CUX2, CXCR4, CYB5R3, CYBA, CYBB, CYCS, CYP24A1, CYP4F22, D2HGDH, DAG1, DARS2, DBT, DCAF17, DCHS1, DCLRE1B, DCLRE1C, DCX, DDC, DDHD2, DDOST, DDX11, DDX3X, DEAF1, DENND5A, DEPDC5, DES, DGAT1, DGKE, DHCR24, DHCR7, DHFR, DHTKD1, DIP2B, DKC1, DLD, DLG3, DMD, DMP1, DMPK, DNAJC19, DNAJC5, DNASE1, DNM1, DNM3, DNMT3A, DNMT3B, DOCK2, DOCK3, DOCK6, DOCK7, DOCK8, DPAGT1, DPH1, DPM1, DPP4, DPP6, DPYD, DRD1, DRD2, DRD3, DRD4, DRD5, DSC2, DSG1, DSG2, DSP, DSTYK, DTNA, DTNBP1, DYM, DYNC1H1, DYNC2H1, DYNC2I1, DYRK1A, EBP, EEF1A2, EEF1G, EFHC1, EFTUD2, EGF, EHHADH, EHMT1, EIF2AK3, EIF2S3, EIF4A3, ELANE, ELF4, ELN, ELOVL4, EMC1, EMD, EMX2, ENG, EP300, EPB41, EPB41L1, EPB42, EPCAM, EPG5, EPM2A, ERCC2, ERCC3, ERCC5, ERCC6, ERCC8, ERLIN2, ESCO2, ETHE1, ETV6, EVA1C, EVC, EVC2, EXOSC2, EXOSC3, EYA1, EYA4, EZH2, F11, F12, F13B, F2, F2R, F2RL3, FADD, FAH, FAHD2A, FAM20A, FAN1, FANCD2, FAR1, FAS, FASLG, FAT1, FAT4, FBLN1, FBN1, FBN2, FBXL4, FCGR1A, FCGR2A, FCGR2B, FCGR3A, FCGR3B, FCGRT, FCN3, FERMT3, FERRY3, FGA, FGB, FGD1, FGF23, FGFR1, FGFR2, FGFR3, FGG, FH, FHL1, FKRP, FKTN, FLCN, FLI1, FLNA, FLNC, FMN2, FMR1, FN1, FOLR1, FOS, FOXG1, FOXH1, FOXN1, FOXP1, FOXP3, FPR1, FRAS1, FREM1, FREM2, FRRS1L, FTCD, FTO, FTSJ1, FUCA1, FXYD2, FYB1, FZR1, G6PC1, G6PC3, G6PD, GABRA1, GABRA2, GABRA3, GABRA6, GABRB2, GABRB3, GABRD, GABRG2, GABRG3, GAD1, GALE, GALNT3, GALT, GAMT, GATA1, GATA2, GATA3, GATA4, GATAD1, GATAD2B, GATM, GBA1, GCH1, GCLC, GCSH, GDF1, GDI1, GDNF, GFAP, GFI1, GFI1B, GJA1, GJA9, GJB2, GJB6, GJC1, GJC2, GK, GLA, GLDC, GLI2, GLI3, GLIS2, GLRA1, GLRB, GLS, GLYCTK, GMPPA, GNA12, GNA13, GNAI1, GNAI2, GNAI3, GNAL, GNAO1, GNAQ, GNAS, GNAZ, GNB1, GNB2, GNB3, GNB4, GNB5, GNE, GNG10, GNG11, GNG12, GNG13, GNG2, GNG3, GNG4, GNG5, GNG7, GNG8, GNGT1, GNGT2, GNPAT, GNPTAB, GNS, GOSR2, GP1BA, GP1BB, GP6, GP9, GPC3, GPD1L, GPHN, GPI, GPX1, GRHL2, GRHPR, GRIA1, GRIA2, GRIA3, GRIA4, GRIK2, GRIN1, GRIN2A, GRIN2B, GRIN2D, GRIP1, GRM1, GRN, GSK3A, GSK3B, GSR, GSS, GTF2H5, GTPBP3, GUCY2C, GUSB, H3-3A, H3-3B, H4C3, HAX1, HBA1, HBA2, HBB, HCCS, HCFC1, HCN1, HCN2, HCN4, HDAC4, HDAC8, HELLS, HEPACAM, HERC1, HERC2, HESX1, HIVEP2, HK1, HLCS, HLF, HNF1B, HNMT, HNRNPU, HOGA1, HOXA1, HOXA11, HPD, HPRT1, HPS1, HPS3, HPS4, HPS5, HPS6, HPSE2, HRAS, HRH1, HRH3, HRH4, HSD11B2, HSD17B10, HSD17B4, HSPD1, HSPG2, HUWE1, IARS1, ICOS, IDS, IDUA, IER3IP1, IFIH1, IFNGR1, IFNGR2, IFT122, IFT140, IFT172, IFT43, IFT80, IGF1, IGF1R, IGLL1, IKBKB, IKBKG, IKZF1, IL10, IL10RA, IL10RB, IL12B, IL12RB1, IL17F, IL17RA, IL17RC, IL18, IL1RAPL1, IL1RN, IL2, IL21, IL21R, IL2RA, IL2RG, IL36RN, IL7R, ILK, IMPA1, INF2, INO80, INPP5D, INPP5E, INSR, INTS8, INVS, IQCB1, IQSEC2, IRAK4, IRF2BPL, IRF7, IRF8, ISG15, ITCH, ITGA2, ITGA2B, ITGA3, ITGA8, ITGAM, ITGB1, ITGB2, ITGB3, ITK, ITPR1, ITPR2, ITPR3, IVD, JAG1, JAGN1, JAK2, JAK3, JAM3, JPH2, JUP, KANSL1, KAT6A, KAT6B, KATNB1, KCNA2, KCNB1, KCNC1, KCND3, KCNE1, KCNE2, KCNE3, KCNH1, KCNH2, KCNH5, KCNH8, KCNJ1, KCNJ10, KCNJ11, KCNJ2, KCNJ3, KCNJ5, KCNJ6, KCNJ8, KCNJ9, KCNMA1, KCNN2, KCNN4, KCNQ1, KCNQ2, KCNQ3, KCNQ5, KCNT1, KCNT2, KCTD7, KDM5C, KDM6A, KEAP1, KIF11, KIF14, KIF1A, KIF22, KIF23, KIF2A, KIF5A, KIF5B, KIF5C, KIF7, KIFBP, KIRREL3, KIT, KLF1, KLHL3, KLK1, KLK10, KLK11, KLK12, KLK13, KLK14, KLK15, KLK2, KLK3, KLK4, KLK5, KLK6, KLK7, KLK8, KLK9, KLKB1, KMT2A, KMT2D, KNG1, KNL1, KPNA7, KPTN, KRAS, KRT1, KRT10, KRT2, L1CAM, L2HGDH, LAMA1, LAMA2, LAMA4, LAMB2, LAMC3, LAMP2, LAMTOR2, LARGE1, LARP7, LCK, LCT, LDB3, LEFTY2, LGI1, LGI2, LIAS, LIG1, LIG4, LINS1, LIPN, LMNA, LMX1B, LONP1, LPIN2, LRBA, LRIG2, LRP2, LRPPRC, LRRC8A, LTBP3, LYST, LZTFL1, MAGEL2, MAGI2, MAGT1, MAL, MALT1, MAN1B1, MAN2B1, MANBA, MAOA, MAOB, MAP2K1, MAP2K2, MAP3K14, MAPK10, MAPK8IP2, MAPK8IP3, MAPRE2, MASP1, MASP2, MASTL, MAT1A, MBD5, MBL2, MBTPS2, MC2R, MCCC1, MCCC2, MCM4, MCOLN1, MCPH1, MDH2, ME2, MECOM, MECP2, MED12, MED13L, MED17, MED23, MEF2C, MEFV, MEGF8, MEIS2, MET, METTL23, MFSD8, MGAT2, MIB1, MICU1, MID1, MID2, MKKS, MKS1, MLC1, MLPH, MLYCD, MMAA, MMACHC, MMADHC, MMUT, MOCS1, MOCS2, MPDU1, MPI, MPL, MPLKIP, MPO, MRE11, MRPL3, MRPS22, MRTFA, MS4A1, MSN, MTHFD1, MTHFR, MTR, MTRFR, MTRR, MTTP, MVK, MYBPC3, MYCN, MYD88, MYH11, MYH6, MYH7, MYH9, MYL2, MYL3, MYLK, MYLK2, MYO1E, MYO5A, MYO5B, MYOT, MYOZ1, MYOZ2, MYPN, MYT1, MYT1L, NAA10, NAGA, NAGLU, NALCN, NANS, NAPB, NAPEPLD, NBEA, NBEAL2, NBN, NCF1, NCF2, NCF4, NCSTN, NDE1, NDP, NDST1, NDUFA1, NDUFA11, NDUFA12, NDUFAF5, NDUFS1, NDUFS2, NDUFS3, NDUFS4, NDUFS7, NDUFS8, NDUFV1, NEBL, NECAP1, NECTIN1, NEK1, NEK8, NEU1, NEUROG3, NEXMIF, NEXN, NF1, NFIX, NFKB1, NFKB2, NFKBIA, NHEJ1, NHERF1, NHLRC1, NHP2, NHS, NIN, NIPAL4, NIPBL, NKX2-1, NKX2-5, NLGN4X, NLRC4, NLRP1, NLRP12, NLRP3, NLRP7, NOD2, NODAL, NONO, NOP10, NOTCH1, NOTCH2, NPC1L1, NPHP1, NPHP3, NPHP4, NPHS1, NPHS2, NPRL2, NPRL3, NR2F1, NR3C2, NR4A2, NRAS, NRXN1, NSD1, NSD2, NSDHL, NSMCE3, NSUN2, NT5C3A, NTRK1, NUAK1, NUP62, OCLN, OCRL, OFD1, OGDHL, OPHN1, ORAI1, ORC1, OTC, P2RX1, P2RY1, P2RY12, PACS1, PAFAH1B1, PAH, PAK3, PANK2, PARN, PAX2, PAX5, PAX6, PAX8, PAXX, PBX1, PC, PCCA, PCCB, PCDH19, PCNT, PCSK1, PCSK9, PDE6D, PDHA1, PDLIM3, PDSS1, PDSS2, PEPD, PET100, PEX1, PEX10, PEX11B, PEX12, PEX13, PEX14, PEX16, PEX19, PEX2, PEX26, PEX3, PEX5, PEX6, PEX7, PFKM, PGAP1, PGAP2, PGAP3, PGD, PGK1, PGLS, PGM3, PHEX, PHF6, PHF8, PHGDH, PHTF1, PIEZO1, PIGA, PIGG, PIGL, PIGN, PIGO, PIGT, PIGV, PIGW, PIGY, PIK3CD, PIK3R1, PIK3R2, PKD1, PKD2, PKHD1, PKLR, PKP2, PLA2G4A, PLA2G6, PLAU, PLAUR, PLCB1, PLCB2, PLCB3, PLCB4, PLCE1, PLCG2, PLG, PLN, PLP1, PMM2, PMPCB, PNKP, PNLIP, PNP, PNPLA1, PNPO, POC1A, POGZ, POLG, POLR2A, POLR3A, POLR3B, POMGNT1, POMGNT2, POMP, POMT1, POMT2, PORCN, POT1, PPP1CA, PPP1CB, PPP1CC, PPP1R1B, PPP1R21, PPP2CA, PPP2CB, PPP2R1A, PPP2R2A, PPP2R2B, PPP2R2C, PPP2R2D, PPP2R3A, PPP2R3B, PPP2R3C, PPP2R5A, PPP2R5B, PPP2R5C, PPP2R5D, PPP2R5E, PPP3CA, PPP3CB, PPP3CC, PPT1, PPT2, PQBP1, PRF1, PRICKLE1, PRICKLE2, PRIMA1, PRKACA, PRKACB, PRKACG, PRKAG2, PRKCA, PRKCB, PRKCD, PRKCG, PRKCSH, PRKDC, PRODH, PRPS1, PRRT2, PRSS1, PRSS12, PSAP, PSAT1, PSENEN, PSMB8, PSPH, PSTPIP1, PTCH1, PTCHD1, PTDSS1, PTEN, PTGS1, PTGS2, PTPN11, PTPN22, PTPRC, PTPRO, PTS, PURA, PUS1, PYCR1, PYCR2, PYGM, QDPR, RAB18, RAB23, RAB27A, RAB39B, RAB3GAP1, RAB3GAP2, RAB40AL, RAC2, RAD21, RAD50, RAF1, RAG1, RAG2, RAI1, RANBP2, RARB, RARS2, RASGRP2, RBBP8, RBCK1, RBFOX3, RBM20, RBM28, RBM8A, RBMX, RDX, RECQL4, RELN, REN, RERE, RET, RFT1, RFX5, RFXANK, RFXAP, RGS2, RHAG, RHOH, RIGI, RIT1, RLIM, RMND1, RNASEH2A, RNASEH2B, RNASEH2C, RNF168, RNF31, ROBO2, ROGDI, RORC, RPGRIP1, RPGRIP1L, RPS19, RPS6KA3, RPSA, RRAS2, RSPH9, RTEL1, RTL1, RTTN, RUNX1, RYR2, RYR3, SALL1, SALL4, SAMHD1, SAR1B, SARS2, SATB2, SBDS, SC5D, SCARB2, SCN10A, SCN1A, SCN1B, SCN2A, SCN3A, SCN3B, SCN4B, SCN5A, SCN8A, SCN9A, SCNN1A, SCNN1B, SCNN1G, SCO2, SDCCAG8, SDHA, SEC23B, SEC63, SEMA3E, SEPSECS, SERAC1, SERPINA1, SERPINA4, SERPINB2, SERPINE1, SERPINF2, SERPING1, SETBP1, SETD2, SETD5, SGCD, SH2B3, SH2D1A, SH3BP2, SHANK3, SHH, SHOC2, SHROOM4, SI, SIK1, SIL1, SIX1, SIX3, SKI, SKIC2, SKIC3, SLC10A2, SLC12A1, SLC12A3, SLC12A5, SLC12A6, SLC13A5, SLC16A2, SLC17A5, SLC18A1, SLC18A2, SLC19A3, SLC1A3, SLC1A4, SLC22A12, SLC25A12, SLC25A13, SLC25A15, SLC25A22, SLC26A3, SLC29A3, SLC2A1, SLC2A10, SLC2A2, SLC2A9, SLC30A2, SLC33A1, SLC34A1, SLC34A3, SLC35A1, SLC35A2, SLC35C1, SLC37A4, SLC39A4, SLC39A8, SLC3A1, SLC41A1, SLC46A1, SLC4A1, SLC4A4, SLC5A1, SLC6A1, SLC6A17, SLC6A3, SLC6A5, SLC6A8, SLC7A10, SLC7A7, SLC7A9, SLC8A1, SLC9A1, SLC9A2, SLC9A6, SLFN14, SMAD3, SMAD4, SMARCA2, SMARCA4, SMARCAL1, SMARCB1, SMARCC2, SMARCE1, SMC1A, SMC3, SMOC1, SMPD1, SMS, SNAP25, SNAP29, SNIP1, SNTA1, SNX14, SNX27, SOBP, SOCS4, SON, SOS1, SOX10, SOX11, SOX17, SOX2, SOX3, SOX5, SP110, SPAST, SPINK1, SPINK5, SPINT2, SPR, SPRED1, SPTA1, SPTAN1, SPTB, SPTBN2, SRCAP, SRD5A3, SRPX2, ST3GAL3, ST3GAL5, STAMBP, STAT1, STAT2, STAT3, STAT4, STAT5B, STAT6, STIL, STIM1, STING1, STK4, STRA6, STX11, STX16, STX1B, STX3, STXBP1, STXBP2, STXBP5L, SUCLG1, SUOX, SURF1, SYN1, SYNGAP1, SYNJ1, SYP, SYT1, SYT14, SZT2, TAF1, TAF2, TALDO1, TAP1, TAP2, TAPBP, TAT, TBC1D20, TBC1D24, TBC1D7, TBCE, TBCK, TBK1, TBL1XR1, TBR1, TBX1, TBX20, TBX5, TBXA2R, TBXAS1, TCAP, TCF3, TCF4, TCIRG1, TCN2, TCTN1, TCTN2, TCTN3, TECR, TELO2, TERT, TFAP2A, TFPI, TFRC, TGFB2, TGFB3, TGFBR1, TGFBR2, TGIF1, TGM1, TH, THBD, THOC2, THOC6, THPO, THRB, TICAM1, TIMM8A, TINF2, TIRAP, TLK2, TLR3, TLR4, TMC6, TMC8, TMCO1, TMEM138, TMEM165, TMEM216, TMEM231, TMEM237, TMEM240, TMEM43, TMEM67, TMEM70, TMPO, TMPRSS15, TNFAIP3, TNFRSF11A, TNFRSF13B, TNFRSF13C, TNFRSF1A, TNFRSF4, TNFSF12, TNNC1, TNNI3, TNNT2, TPI1, TPM1, TPP1, TPP2, TRAF3, TRAF3IP2, TRAPPC11, TRAPPC9, TREX1, TRIM32, TRIM63, TRIO, TRNT1, TRPC6, TRPM6, TRRAP, TSC1, TSC2, TSPAN7, TTC19, TTC21B, TTC7A, TTC8, TTI2, TTR, TUBA1A, TUBB, TUBB1, TUBB2B, TUBB3, TUBB4A, TUBG1, TUBGCP4, TUSC3, TWIST1, TYK2, UBA5, UBE2A, UBE3A, UBE3B, UBR1, UGDH, UMOD, UNC119, UNC13D, UNC80, UNC93B1, UNG, UPB1, UPF3B, UPK3A, UQCRQ, UROC1, USB1, USP7, USP9X, UXS1, VARS1, VCL, VEGFA, VHL, VIPAS39, VLDLR, VPS13B, VPS33B, VPS37A, VPS45, VPS53, VWF, WAS, WDPCP, WDR19, WDR26, WDR35, WDR45, WDR62, WDR73, WDR81, WIPF1, WNK1, WNK4, WNT4, WRAP53, WT1, WWOX, XBP1, XDH, XIAP, XK, XPA, XPNPEP1, XPNPEP2, XPNPEP3, XPO1, XRCC4, XRCC5, XRCC6, YAP1, YWHAG, ZAP70, ZBTB16, ZBTB18, ZBTB20, ZBTB24, ZDHHC15, ZDHHC9, ZEB2, ZFYVE26, ZIC1, ZIC2, ZIC3, ZNF100, ZNF423, ZNF592, ZNF711, ZNF81, ZSWIM6
